Source: Rummagene, which extracts columns of genes from supplementary tables. Genes are given as human symbols even where the study used another organism, and not in the table's order.

Genes (35): ADH1B, CASP8, CCND1, CCNE1, CDKN1A, CDKN1B, CDKN2A, CDKN2B, CHEK2, COMT, COX11, EHMT1, ESR1, FGFR2, GSTP1, HCN1, ICAM5, IFNG, IGFBP3, LSP1, MAP3K1, RAD51B, RB1, RELN, RNF146, SLC4A7, SOD2, SORBS1, STXBP4, TGFB1, TOX3, VDR, WRN, ZMIZ1, ZNF365
Column: cin-12-2013-125.nxml--Gene_symbol
Caption: The results of genes containing SNPs replicated in multiple independent studies are shown in **Table 2**  Estimates of P-values in different subtypes of breast cancer for genes containing SNPs replicated in multiple independent studies obtained from GWASCASP8ESR1FGFR2LSP1STXBP4TGFB1TOX3ADH1BSORBS1ICAM5RB1RNF146IGFBP3CDKN1ACDKN1BCDKN2ALOC643714EHMT1SOD2CCND1HCN1CCNE1RAD51L1CDKN2BZNF365COX11WRNGSTP1RELNCHEK2H19IFNGCOMTSLC4A7ZMIZ1VDRMAP3K1

Paper: PMC3663490
